Paper: PMC7193018
Gene lists read by software from the paper's tables and supplementary files (Rummagene). Names were converted to human gene symbols, whatever the organism studied; row order is not kept.

Column: fgene-11-00232.nxml--Tagrets
Caption: in PPI network presented a close correlation with miR-100HG and TSPEA-AS2 in lncRNA-target network (**Table 3**)  The interaction pairs of top 10 hub genes in PPI network and lncRNAsVEGFALDHAPFKPHIST1H1BHIST2H4BHIST2H4AHK2HIST1H2AIHIST1H2AEHIST3H2BB
Genes (10): H1-5 H2AC13 H2AC8 H2BC26 H4C14 H4C15 HK2 LDHA PFKP VEGFA
